Paper: PMC4632651
Gene lists read by software from the paper's tables and supplementary files (Rummagene). Names were converted to human gene symbols, whatever the organism studied; row order is not kept.

Column: 13287_2015_202_MOESM1_ESM.docx-0-n_5_to_7_pg_mL
Genes (8): CCL2 CCL5 CXCL1 CXCL10 CXCL12 CXCL2 IL6 TIMP1
